Gene lists read by software from the paper's tables and supplementary files (Rummagene). Names were converted to human gene symbols, whatever the organism studied; row order is not kept.

Genes (8): KNG1, AGTR2, REN, AGT, BDKRB2, RHOA, RHOC, AGTR1
Column: JMV-95-0.nxml--Genes

Paper: PMC9877746
